Paper: PMC11096381
Source: Rummagene, which extracts columns of genes from supplementary tables. Genes are given as human symbols even where the study used another organism, and not in the table's order.

Column: 41467_2024_48360_MOESM9_ESM.xlsx-Figure_9a-Unnamed_1; 41467_2024_48360_MOESM9_ESM.xlsx-Figure_9b-Unnamed_1
Genes (12): CCL11 CCL17 CCL2 CCL20 CCL22 CCL3 CCL4 CCL5 CXCL1 CXCL10 CXCL13 CXCL9
